Paper: PMC5477772
Source: Rummagene, which extracts columns of genes from supplementary tables. Genes are given as human symbols even where the study used another organism, and not in the table's order.

Column: v1.xml-Table_2-Nearest_gene_s
Genes (10): OCA2 WNT4 CACNA1C ZBTB40 SPTBN1 CCDC170 AXIN1 ATP2B1 AKAP11 TNFRSF11B

Column: v1.xml-Table_3-Unnamed_7
Genes (10): AKAP11 SLC1A3 EPHB2 POLR3K WNT5B GREM2 ATP2B1 MTHFD1L STK38L EML6
